Paper: PMC6966411
Gene lists read by software from the paper's tables and supplementary files (Rummagene). Names were converted to human gene symbols, whatever the organism studied; row order is not kept.

Column: fonc-09-01502.nxml--Gene_marker
Caption: the results suggested that FUNDC1 correlates with tumor-associated macrophage infiltration in LIHC and LUSC (**Table 2**)  Correlations between FUNDC1 and genes markers of B cells, macrophages, and monocytes in GEPIACD19CD20CD38NOS2ROSARG1MRC1HLA–GCD80CD86CD14CD16
Genes (9): ARG1, CD14, CD19, CD38, CD80, CD86, MRC1, NOS2, ROS1
